Paper: PMC10154375
Gene lists read by software from the paper's tables and supplementary files (Rummagene). Names were converted to human gene symbols, whatever the organism studied; row order is not kept.

Column: BPA-33-e13120-s001.xlsx-Supplementary_Table_2-Supplementary_Table_2_Panel_of_genes_examined_by_targeted_sequencing
Caption: Details of FISH probes for 22q, **1**  SUPPLEMENTARY TABLE 1. FISH Probes. SUPPLEMENTARY TABLE 2. A panel of genes examined by targeted sequencing. SUPPLEMENTARY TABLE 3. Frequency of cytogenetic alterations in primary and recurrent meningiomas. SUPPLEMENTARY TABLE 4. Number of cytogenetic changes among NF2/22q and non‐NF2/22q meningiomas. SUPPLEMENTARY TABLE 5. Frequency of genetic and H3K27me3 alterations in meningiomas. SUPPLEMENTARY TABLE 6. Frequency of gene mutations in recurrent meningiomas. SUPPLEMENTARY TABLE 7. List of mutations identified in this study. SUPPLEMENTARY TABLE 8. Number of mutations among primary and recurrent meningiomas. SUPPLEMENTARY TABLE 9. Number of mutations among NF2/22q and non‐NF2/22q meningiomas. SUPPLEMENTARY TABLE 10. List of mutations identified in the recurrent samples  Click here for additional data file
Genes (12): FAT1, KEL, SMARCE1, PIK3R2, CDK4, NF2, MDM2, CTNNB1, RB1, HDAC9, BAP1, ABCB1

Column: BPA-33-e13120-s001.xlsx-Supplementary_Table_2-Unnamed_1
Genes (12): CDK6, BCOR, SMO, NLRP5, H3C2, PMS2, KIT, RBM10, MDM4, DDX3X, FBXW7, ABCC9

Column: BPA-33-e13120-s001.xlsx-Supplementary_Table_2-Unnamed_2
Genes (12): DMD, FGFR1, BCORL1, ADAM29, KLF4, POLE, NOTCH1, H3C3, SPTA1, MET, ROS1, CDKN2A

Column: BPA-33-e13120-s001.xlsx-Supplementary_Table_2-Unnamed_3
Genes (12): SCN9A, BRAF, FGFR2, MLH1, HMCN1, STAG2, NRAS, CDKN2B, DRD5, POLR2A, AKT1, KMT2A

Column: BPA-33-e13120-s001.xlsx-Supplementary_Table_2-Unnamed_4
Genes (12): SEMA3C, HRAS, EGFR, PPM1D, FGFR3, CDKN2C, PBRM1, MSH2, SUFU, KMT2B, BRCA1, ALK

Column: BPA-33-e13120-s001.xlsx-Supplementary_Table_2-Unnamed_5
Genes (12): IDH1, SEMG1, MSH6, ERBB2, BRCA2, KMT2C, FGFR4, TCHH, ARID1A, PRKDC, CHD4, PDGFRA

Column: BPA-33-e13120-s001.xlsx-Supplementary_Table_2-Unnamed_6
Genes (12): MTOR, FOXM1, TP53, SETD2, ERBB3, PDGFRB, ARID1B, KMT2D, PTCH1, IDH2, CCND1, CIC

Column: BPA-33-e13120-s001.xlsx-Supplementary_Table_2-Unnamed_7
Genes (12): ERBB4, KDM5C, ARID2, KRAS, CCND2, PTEN, TRAF7, PIK3CA, COL1A2, FUBP1, MYC, SMARCA4

Column: BPA-33-e13120-s001.xlsx-Supplementary_Table_2-Unnamed_8
Genes (12): EZH1, MYCN, PIK3CG, ATM, PTPN11, TSC2, GABRA6, KDM6A, CREBBP, SMARCAL1, LZTR1, CCND3

Column: BPA-33-e13120-s001.xlsx-Supplementary_Table_2-Unnamed_9
Genes (11): CSF1R, ATRX, NF1, MAP3K1, KDR, CDH18, PTPRD, PIK3R1, SMARCB1, H3-3A, EZH2

Column: BPA-33-e13120-s001.xlsx-Supplementary_Table_6-Supplementary_Table_6_Frequency_of_gene_mutations_in_recurrent_meningiomas
Genes (34): ERBB4, HMCN1, FAT1, DMD, ARID1A, PTPRD, PTCH1, CSF1R, CREBBP, KDM5C, SMARCAL1, MSH2, BCOR, MAP3K1, POLE, MSH6, ROS1, POLR2A, PIK3CG, KMT2B, EGFR, KMT2D, ATRX, FBXW7, DDX3X, KMT2C, BCORL1, NF2, SETD2, KMT2A, NOTCH1, SPTA1, MET, BRCA2

Column: BPA-33-e13120-s001.xlsx-Supplementary_Table_7-Unnamed_6
Genes (101): BRCA2, MAP3K1, DDX3X, ABCC9, PTEN, PMS2, ERBB2, STAG2, MYCN, SMARCE1, ABCB1, CREBBP, CIC, COL1A2, DMD, KDR, PIK3R1, FGFR2, FGFR4, NLRP5, TSC2, HRAS, KDM5C, ATM, SMARCB1, KIT, PBRM1, EZH2, SMARCAL1, NF2, BRCA1, LZTR1, PIK3CG, IDH2, ARID2, FAT1, RBM10, PDGFRA, FGFR1, DRD5, ERBB3, MSH2, HMCN1, SUFU, ERBB4, H3-3A, TCHH, PDGFRB, KMT2D, NOTCH1, PTPRD, POLE, ATRX, H3C3, RB1, PTPN11, MTOR, KLF4, BCORL1, KEL, PTCH1, POLR2A, BRAF, SMO, NF1, SMARCA4, FGFR3, ADAM29, ALK, TRAF7, MYC, MSH6, PIK3R2, BCOR, MDM4, KMT2A, EZH1, BAP1, KDM6A, PIK3CA, SCN9A, KMT2C, KMT2B, SEMG1, CHD4, CSF1R, ARID1B, GABRA6, CDKN2A, ROS1, CDH18, AKT1, IDH1, SPTA1, SETD2, MET, HDAC9, MLH1, FBXW7, ARID1A, EGFR

Column: BPA-33-e13120-s001.xlsx-Supplementary_Table_10-Unnamed_1
Genes (69): H3-3A, KIT, KDM6A, NF1, KDM5C, NOTCH1, ARID1A, SMARCA4, IDH1, TSC2, SPTA1, ERBB4, BCORL1, BRCA2, EZH1, TCHH, MYC, PTEN, KMT2C, SUFU, NF2, STAG2, BCOR, CHD4, ALK, KMT2A, BRAF, MTOR, LZTR1, CREBBP, SMARCE1, PIK3CG, SMARCAL1, DRD5, ERBB2, MET, PMS2, ARID2, ARID1B, DDX3X, FBXW7, FGFR2, CIC, EGFR, HMCN1, DMD, ABCB1, AKT1, ROS1, KMT2D, MSH2, CSF1R, MYCN, PTPN11, MLH1, FAT1, KMT2B, KLF4, HRAS, SCN9A, POLE, TRAF7, MSH6, RBM10, POLR2A, PBRM1, IDH2, ATM, PTPRD
